Paper: PMC11293129
Gene lists read by software from the paper's tables and supplementary files (Rummagene). Names were converted to human gene symbols, whatever the organism studied; row order is not kept.

Column: 12884_2024_6698_MOESM2_ESM.xlsx-Table_S1-Unnamed_5
Genes (73): ABHD16B, AFF3, AIRE, ANKRD55, ARAP1, ARID5B, BCAT1, BLK, CCL21, CCR6, CD40, CD83, CDK6, CLNK, COG6, CTLA4, DAP, EOMES, FAM76B, FCRL3, GATA3, GSDMB, GTF2I, GTF2IRD1, HLA-A, HLA-DQA1, HLA-DRB5, IFNGR2, IL2RA, IL6R, IRF4, IRF5, IRF8, JAZF1, LBH, MICB, MTF1, NFKBIE, NOTCH4, PADI2, PADI4, PLCL2, PRKCQ, PTGS2, PTPN2, RAD51B, RASGRP1, RBPJ, REL, RPLP1, RSBN1, RTKN2, SPRED2, STAT4, SWAP70, SYNGR1, TAGAP, TCF7, TET3, TNFAIP3, TNFRSF14, TNFSF4, TNXB, TRAF1, TSBP1, TXNDC11, UBASH3A, UBD, UBE2L3, WDFY4, ZFP36L1, ZNF438, ZNF689

Column: 12884_2024_6698_MOESM2_ESM.xlsx-Table_S5-Unnamed_6
Genes (142): ADAD1, ADAMTS19, ADCY5, ADCYAP1, AGTRAP, ASAH1, ASAP2, B4GALT1, BPIFB2, C5orf22, CAAP1, CACNB2, CACNG3, CAPN14, CCDC74A, CCDC85A, CDH9, CDKAL1, CHRNA1, CNKSR3, COPZ2, CRISPLD2, CRTC1, CSMD1, CUX2, CXCR4, DEUP1, DNAJC11, DNM1, DPP6, DTNA, DZIP1, EBF1, EDN2, EDNRA, EFHD2, EFNA5, EHD1, ELFN1, EML6, EPB41L1, ESR1, FAM20C, FAM76B, FAT3, FAT4, FGD5, FGF5, FIGN, FLT1, FOXA2, FUT8, GALNTL6, GATB, GCK, GCKR, GDF15, GLIS3, HCRTR2, HNF4G, HVCN1, JAZF1, KCNQ1, KLRG2, LEKR1, LRFN5, LRRC7, MAX, MECOM, METTL8, MICALL1, MRPL39, MRPL4, MTHFR, MTNR1B, MYO5A, NEDD1, NOTCH4, NPR3, OLFM4, OR2J2, OR8S1, OTOGL, PCDH7, PCSK1, PDZD7, PLCE1, PLPP3, POU3F2, PPP1R3B, PPP1R3C, PRKCE, PRL, PROX1, PRRX2, RGL3, SDK2, SEC16B, SEMA6A, SERP2, SERPINA9, SHANK1, SHROOM3, SLC17A3, SLC2A13, SLC30A8, SMCO4, SMIM23, SNRPN, SNX13, SORCS3, SOX11, SOX9, SPC25, SPMIP3, SSR3, STIM2, STMN4, SUCLG2, SUCNR1, TBL1XR1, TCF7L2, TDRD3, TENT5C, THADA, TLE4, TMC2, TMEM68, TMPRSS7, TMX3, TNFRSF11A, TNFRSF8, TOPAZ1, TRPC6, TSHZ3, UBE3C, UMODL1, UPK1A, WT1, ZFR2, ZNF217, ZNF326
